Paper: PMC11140614
Source: Rummagene, which extracts columns of genes from supplementary tables. Genes are given as human symbols even where the study used another organism, and not in the table's order.

Column: main.nxml-Table_2-Genes
Genes (11): AGTR1, CXCL8, ESR1, HGF, HIF1A, IL1R1, ITGA2, MT1E, PLAUR, SERPINE1, TIMP1

Column: main.nxml-Table_5-Genes
Genes (5): CXCL8, ESR1, HGF, PLAUR, SERPINE1
